Gene lists read by software from the paper's tables and supplementary files (Rummagene). Names were converted to human gene symbols, whatever the organism studied; row order is not kept.

Genes (10): ACADS ASS1 HPD MCCC1 IVD PAH ACADVL MMACHC SLC22A5 SLC25A13
Column: fped-10-855943.nxml--Affected_gene_OMIM_code

Paper: PMC9160361
